Paper: PMC7116965
Source: Rummagene, which extracts columns of genes from supplementary tables. Genes are given as human symbols even where the study used another organism, and not in the table's order.

Column: main.nxml--Gene_symbol
Caption: that were found to be differentially expressed were examined by over-representation analysis (Table 5, **Table 6**)  Statistically over-represented TFBS in genes associated with the GSEC stress and recovery analysis as determined by Opossum. Results displayed where Z-score ≥5 and Fisher ≤0.01RESTNR3C1RELANF-κBSpz1SRFELF5
Genes (6): ALDH3A2, CASP8, GAPDH, IL6R, PGK1, PRRT2

Column: main.nxml--Transcription_factor
Genes (5): ELF5, NR3C1, RELA, REST, SRF

Column: mmc3.xls-AB_NR3C1-Symbol
Caption: Supplementary file 3Genes identified in the BS and SR GSEC analyses that are regulated by NF-κB/RELA or Glucocorticoid receptor (NR3C1) transcription factors giving geometric mean intensity values (or fold change information) for each of the genes associated with each transcription factor binding site. Gene symbols used in these tables are those designated by the HUGO Gene Nomenclature Committee (HGNC). More information on each can be obtained by searching their website: http://www.genenames.org/
Genes (57): ABCB11, ABCB4, ARHGAP6, ATM, ATP5F1A, BRAF, CACNA1C, CACNA1H, CACNB1, CACNG2, CBLB, CDK2, CDKN1A, CTBP2, DMD, DUSP2, DUSP6, ENPP2, ESR1, EXTL2, EZH2, F11, FGF13, FGF16, FGF8, FZD4, GRIA2, HES7, IL2, IL6ST, LAMA3, MAP3K2, MAP3K6, MAX, MECOM, MID1, MINK1, NANS, NCOR2, NDST1, NDUFC1, NFATC4, NRIP1, ORC4, PAK1, PIK3R5, PLD1, SKP2, SLC27A3, SMARCA2, SPRY4, SPTAN1, TBL1XR1, TGFBR1, TLN1, UTRN, VCL

Column: mmc3.xls-BC_NR3C1-Symbol
Genes (46): AHCYL1, ARHGEF12, ATM, ATP5F1A, BRAF, CACNA1C, CACNA1H, CACNB1, CACNG2, CBLB, CDK2, CDKN1A, DUSP2, DUSP6, FGF13, FGF16, FGF8, GAB2, HDC, IL2, IL6ST, ITGA3, ITGA7, MAP3K2, MAP3K6, MAX, MECOM, MINK1, MPO, MYH9, NDUFC1, NFATC4, PAK1, PAK3, PGM1, PIK3R5, PLD1, POLR3C, SKP2, SNAP25, SPRY4, STX16, TGFBR1, TYR, VAMP5, VCL

Column: mmc3.xls-AB__NFkB-RELA-Symbol
Genes (114): ACMSD, AKT3, APC2, ARAP1, ARHGAP6, ARHGEF6, ASAP1, ATP6V1C2, BRAF, CACNA1C, CACNB1, CACNG2, CBLB, CCNB1IP1, CCND2, CD40, CDC27, CDK2, CITED2, CLCF1, COL4A6, CSF2, CSNK1E, CTBP2, CUL2, CXXC4, CYTH1, DCTN1, DLL1, DMD, DUSP2, DUSP6, ELK1, ENPP2, EXTL3, EZH2, FASLG, FGF12, FGF13, FGF8, FGFR3, FZD4, GNAO1, GRIA2, GRIN2B, HEMK1, HES7, IL2, IL23A, JAK2, JAK3, KAT6B, MAP3K8, MAPK13, MAPK14, MARCKS, MAX, MECOM, MEF2A, MEF2C, MEF2D, MINK1, NANS, NDST1, NFAT5, NFATC1, NFATC2, NFKB1, NR2F1, NR4A1, ORC4, OSMR, PAK1, PDGFRA, PIK3R5, PLCB2, PPP1R1A, PRKDC, PRKG1, PRLR, PTPN7, PXN, RALGDS, RARA, RASGRF1, RASGRP4, RBPJ, RELA, RFNG, RPS6KA1, SFRP2, SH3BP2, SHC1, SHC3, SIRT2, SMARCA2, SMURF2, SOCS2, SOCS5, SOS1, SPRY2, SPRY4, ST6GALNAC6, TBL1XR1, TCF7, TGFBR1, TLN1, TRAF7, TRIO, UBE2M, UBE2R2, UTRN, VCL, WNT8B

Column: mmc3.xls-BC_NFkB-RELA-Symbol
Genes (86): ACTN3, AHCYL1, AKT3, APC2, ARG1, ARHGEF12, ARHGEF6, ARPC2, ATP6V1C2, BRAF, CACNA1C, CACNB1, CACNG2, CBLB, CCND2, CD40, CD86, CDK2, CLCF1, CSF2, DCTN1, DIAPH2, DUSP2, DUSP6, ELK1, FADS2, FASLG, FGF12, FGF13, FGF8, FGFR3, FN1, HEMK1, IL1RAP, IL2, IL23A, IQGAP2, IRS1, ITGB8, JAK2, JAK3, LIMK2, MAP3K8, MAPK13, MAPK14, MAX, MECOM, MEF2C, MINK1, MYH9, MYL1, NFATC2, NFKB1, NR4A1, OSMR, PAK1, PAK3, PDGFRA, PFKP, PFN2, PIK3R5, PLCB2, PRLR, PTGIR, PTPN7, PXN, RASGRF1, RASGRP4, RDX, RELA, RPS6KA1, SMPD3, SNAP25, SOCS2, SOCS5, SOS1, SPRY2, SPRY4, SSH2, STX16, TGFBR1, TTN, UBE2M, VAMP3, VAMP5, VCL

Column: mmc2.xls-Pathways-Unnamed_2
Caption: Supplementary file 2Eight pathways identified as common to BS and SR GSEC analysis giving geometric mean intensity values (or fold change information) for each of the genes associated with these pathways. Gene symbols used in these tables are those designated by the HUGO Gene Nomenclature Committee (HGNC). More information on each can be obtained by searching their website: http://www.genenames.org/
Genes (201): ACTR3, ACVR1B, AKR1B10, AKT2, AKT3, ALDH2, ALDH3A2, ALDH9A1, ARMC2, ATF2, ATP5F1A, ATP5MC2, ATP5MG, ATP6AP1, ATP6V0A1, ATP6V0A2, ATP6V0A4, ATP6V1A, ATP6V1B1, ATP6V1C2, ATP6V1D, ATP6V1E1, ATP6V1G2, BRAF, CACNA1A, CACNA1B, CACNA1C, CACNA1H, CACNA1I, CACNA1S, CACNB1, CACNG2, CASP1, CASP10, CASP2, CASP3, CASP4, CASP8, CBLB, CCND2, CD40, CDK2, CDKN1B, CLCF1, COX10, COX15, COX4I2, COX7B, CREBBP, CSF2, CSF2RA, CSF2RB, CTF1, CYC1, DCTN1, DDIT3, DUSP10, DUSP2, DUSP4, DUSP6, DUSP8, E2F1, ELK1, FASLG, FGF12, FGF13, FGF16, FGF18, FGF21, FGF7, FGF8, FGFR1, FGFR3, FGFR4, GAPDH, GHR, GNA12, GRIN3A, HSD17B12, IFNA17, IFNA21, IFNA8, IFNAR2, IKBKG, IL10RA, IL12RB1, IL13RA1, IL2, IL21R, IL23A, IL26, IL2RB, IL2RG, IL3RA, IL5RA, IL6R, IL6ST, IL7R, ITGAD, JAK2, JAK3, MAP2K1, MAP3K10, MAP3K12, MAP3K14, MAP3K2, MAP3K20, MAP3K6, MAP3K7, MAP3K8, MAPK1, MAPK10, MAPK11, MAPK13, MAPK14, MAPK7, MAPK8, MAPK8IP1, MAPK9, MAPKAPK3, MAPT, MAX, MEF2C, MINK1, NDUFA10, NDUFA7, NDUFA8, NDUFB10, NDUFB11, NDUFB2, NDUFB4, NDUFB5, NDUFC1, NDUFS3, NDUFS6, NDUFS7, NDUFV1, NDUFV3, NF1, NFATC2, NFATC4, NFKB1, NGF, NR4A1, NTRK1, NTRK2, OSMR, PAK1, PDGFRA, PIK3CD, PIK3R2, PIK3R5, PLA2G12B, PLA2G2E, POPDC2, PPP3CB, PRKCA, PRKCB, PRKCG, PRL, PRLR, PTPN11, PTPN7, RAC1, RAC3, RASGRF1, RASGRP1, RASGRP3, RASGRP4, RB1, RDH12, RDH13, RDH14, RPS6KA1, RRAS, SKP2, SOCS2, SOCS5, SOCS6, SOS1, SPRY2, SPRY4, STAM, STAT1, TAB1, TCIRG1, TGFB2, TGFBR1, TGM2, TLR2, TLR7, TNFRSF1A, TPO, TSLP, TYK2, UBE2K, UBE2M, UQCRB, UQCRH, UQCRQ, VTI1B
